Paper: PMC2744701
Source: Rummagene, which extracts columns of genes from supplementary tables. Genes are given as human symbols even where the study used another organism, and not in the table's order.

Column: 1475-2875-8-205.nxml--Subfamily
Caption: PFAM (PF00005:ABC_tran ABC transporter) search for ABC transport proteins in P. falciparum resulted in **1**  The Plasmodium falciparum ABC superfamilyABCBABCB1ABCB2ABCB3ABCB4ABCB5ABCB6ABCB7ABCCABCC1ABCC2ABCEABCE1ABCFABCF1ABCF2ABCGABCG1ABCIABCI1ABCI2ABCI3
Genes (13): ABCB1, ABCB4, ABCB5, ABCB6, ABCB7, ABCC1, ABCC2, ABCE1, ABCF1, ABCF2, ABCG1, TAP1, TAP2
